Paper: PMC10810582
Source: Rummagene, which extracts columns of genes from supplementary tables. Genes are given as human symbols even where the study used another organism, and not in the table's order.

Column: ct9-15-e00645.nxml-Table_2-Unnamed_0
Genes (14): APC BMPR1A EPCAM GREM1 MLH1 MSH2 MSH6 NTHL1 PMS2 POLD1 POLE PTEN SMAD4 STK11
